Paper: PMC9553906
Source: Rummagene, which extracts columns of genes from supplementary tables. Genes are given as human symbols even where the study used another organism, and not in the table's order.

Column: 41598_2022_21394_MOESM1_ESM.xlsx-supplementary_table_2-Unnamed_1
Caption: metabolite profiles to be confounded by variables such as sample storage condition (Supplementary Fig. **S1**)  Supplementary Tables
Genes (40): IFIT3, ARMC9, CLDN1, ISG15, IGFBP2, ECT2L, CELSR3, TNR, VCAN, RUSC1, BPIFC, COL14A1, GLCE, PCP4, SYNRG, SERPINB9, CYGB, MEPCE, CD81, STAR, COL28A1, HAPLN1, F12, COL24A1, B2M, FOLR2, MTSS1, F9, TBC1D2, SPP1, PMP2, OPCML, OSCP1, IFFO1, COMMD1, GHRH, NUDT17, ZNF729, PDGFRL, CHCHD2

Column: 41598_2022_21394_MOESM1_ESM.xlsx-supplementary_table_3-Unnamed_1
Caption: metabolite profiles to be confounded by variables such as sample storage condition (Supplementary Fig. **S1**)  Supplementary Tables
Genes (20): ZNF800, UBE2V2, EIF4B, EVI2B, HNRNPC, LONP1, ZFP36L1, LARP1, EEF2, MAP2K4, HEATR3, ADAM10, SPP1, EHD2, CDK12, REC8, VIM, CCDC102B, MTMR12, PPP1R2
